Paper: PMC7081338
Source: Rummagene, which extracts columns of genes from supplementary tables. Genes are given as human symbols even where the study used another organism, and not in the table's order.

Column: 41598_2020_61815_MOESM1_ESM.docx-1-Cytokine
Caption: Among the **1**  Supplementary information
Genes (16): CCL2, CCL5, CSF2, CSF3, CXCL8, IL10, IL13, IL15, IL17A, IL2, IL4, IL5, IL6, IL7, IL9, VEGFA
